Paper: PMC4822961 (part 2 of 2)
Gene lists read by software from the paper's tables and supplementary files (Rummagene). Names were converted to human gene symbols, whatever the organism studied; row order is not kept.

Column: pone.0152342.s009.xls-CABK-Symbol
Caption: 0.06. The list of resulted probes with related details and pathways are given in **S7 Table**  Coloured (α,β)-k and Generalised (α,β)-k Signature Results.Results for the integration of data from five regions, integrating only by regions (Coloured (α,β)-k) and by region and shared samples (Generalised (α,β)-k). The common probes between these two approaches are marked. The EASE annotated pathways are also given in this file.(XLS)  Click here for additional data file
Genes (575): AAK1, ABHD2, ACAA1, ACACB, ACBD5, ACSL6, ACTR1A, ACTR1B, ADCY1, ADCYAP1R1, ADI1, ADRB1, ADSL, AFTPH, AGAP3, AGAP4, AHNAK2, AHR, AIMP2, AJAP1, AK3, AKAP13, AKAP8L, AKT2, ALDOA, ALMS1, AMIGO1, AMPH, ANAPC13, ANAPC16, ANAPC5, ANGPT1, ANKDD1A, ANKRD12, ANKRD13A, ANKRD34A, ANP32B, ANTKMT, AP1M1, AP2A1, AP2A2, AP2S1, AP3D1, APLP2, AQP1, ARHGAP32, ARHGEF18, ARPC5L, ASH1L, ATAD1, ATMIN, ATP1A3, ATP1B1, ATP5MC1, ATP5MF, ATP6V0C, ATP6V1F, ATP8B1, ATP9B, ATRNL1, B2M, BAALC, BABAM2, BACE1, BCL6, BCLAF1, BDP1, BEND5, BHLHE41, BIN1, BLOC1S5, BLVRA, BLVRB, BMS1, BRPF1, BTN2A1, C3orf70, CACNA1C, CADPS, CALCOCO2, CALM1, CAMKK2, CAP1, CAPN1, CAPZB, CARD6, CARM1, CASKIN1, CASP6, CAV2, CBL, CBR4, CCAR1, CCDC163, CCDC85C, CCDC88A, CD200, CDADC1, CDC16, CDK10, CEBPB, CEP295, CEP41, CEP85L, CEP97, CFAP68, CFDP1, CFLAR, CHD4, CHD5, CHKA, CHMP2A, CHRM1, CHRNB2, CKAP5, CLCN7, CLEC2L, CLU, CMBL, CNOT10, CNOT3, COA3, COL4A2, COMMD3, COPZ1, COQ9, CRAMP1, CREBBP, CRIM1, CRLS1, CRYBA2, CSNK1A1, CSPP1, CTNNB1, CUL3, CUTA, CWC27, CWF19L2, CYB561, DCAF8, DEGS1, DENND2A, DENR, DEPDC1, DGKG, DGLUCY, DHFR, DHFR2, DIS3L2, DLG3, DMPK, DNAJC18, DNAJC5, DNAJC6, DNAJC7, DNAJC8, DPCD, DPP6, DTNA, DUT, DVL2, EAPP, ECPAS, EEF1D, EFHD1, EGLN1, EIF3B, EIF3G, ELK4, ELOB, EMC9, EMP1, ENSA, ENTPD6, EP400, EPC1, EPHA4, EPHB6, EPM2AIP1, ERLEC1, EWSR1, FAM162A, FAM168B, FAR2, FARSB, FDFT1, FGF1, FNDC4, FNIP1, GABBR1, GABBR2, GABRA4, GABRD, GABRG2, GAPDH, GAS2L1, GFPT1, GLG1, GNAQ, GNPTAB, GOLGA2, GOLGA7, GOLGA8B, GOLGB1, GOT2, GPHN, GPHRA, GPM6B, GRB10, GRHPR, GRPEL1, GSS, GTF3A, GUCY1A1, H4C3, HAUS2, HBS1L, HDAC7, HIPK2, HIVEP3, HNRNPA3, HNRNPK, HNRNPM, HPCAL4, HSD17B7, HSPA1A, HSPA8, HTR2A, IAH1, ID2, IDH3A, IDH3B, IDH3G, IFNAR2, IFT43, ING5, INPP4A, IQGAP1, IRF2BP2, IRGQ, ITGB8, ITPKB, ITPR2, ITPRIPL2, JAK1, JARID2, JOSD1, JUND, KAT6B, KATNBL1, KCNE4, KCNIP4, KDM1A, KDM4B, KDM5A, KDM5B, KDSR, KIF1A, KIF5B, KIZ, KLHL21, KLHL42, KMT2D, L1CAM, LAMC1, LARGE1, LARS1, LATS2, LCOR, LEPROTL1, LGALS8, LIFR, LIMA1, LMF2, LMNA, LMO4, LPL, LRATD2, LSM7, LUC7L3, LYRM9, MAFF, MAML1, MANBAL, MAP1S, MAP3K20, ME3, MED13, MED13L, MED14, MED16, MEIOC, METAP1, MFHAS1, MGAT4B, MIF, MINK1, MMP12, MOB3C, MORC2, MOSMO, MPP1, MPV17, MRPL47, MRPL9, MRPS5, MSI2, MTHFR, MTREX, MTUS1, MUC1, MYH10, MZF1, MZT2B, N4BP1, NADK2, NAP1L1, NAV1, NAV2, NDUFA7, NDUFA9, NDUFAF3, NDUFAF7, NDUFS6, NDUFS7, NEDD1, NEO1, NFASC, NFATC2IP, NFE2L2, NFIB, NFIC, NIPBL, NIPSNAP1, NME7, NOAZFP, NPAS3, NQO2, NR4A2, NRDC, NSMCE1, NUCKS1, NUMBL, OPN3, ORAI3, ORC5, OTUB1, PARD3, PARL, PARP12, PCBP2, PCSK5, PDCD6, PDHA1, PDZD11, PEBP1, PFDN5, PFKFB3, PFKM, PHF6, PI4KA, PICALM, PIDD1, PIK3C2A, PIM3, PIN1, PIP4K2A, PITPNA, PITRM1, PLEKHB2, PLOD1, PMPCA, PNISR, PNKD, PNN, POLR2C, POP4, POU3F2, PPA2, PPEF1, PPFIA1, PPFIA3, PPIC, PPME1, PPP1R11, PPP2R2C, PPP2R2D, PPP6R2, PRELID3A, PRKCA, PRKCE, PRKCZ, PRPS1, PRR11, PRSS3, PRUNE1, PSENEN, PSMB2, PSMB3, PSMB6, PSMC2, PSMD14, PTMA, PTP4A1, PTPN2, PTPN3, PTPRD, QKI, RAB2A, RABEP1, RAI1, RAP1GAP, RAPGEF5, RASEF, RB1, RBM39, REPS1, REV3L, RIMS1, RNPC3, RO60, ROMO1, RORA, RPH3A, RPL15, RPL17, RPL3, RPL4, RPL7A, RTCB, RTL8C, RTN1, RUFY3, RWDD2A, S100B, S100PBP, SAE1, SAMM50, SBF2, SDR16C5, SEC11A, SEC22C, SEC62, SECISBP2L, SEMA3F, SEMA4C, SEPTIN9, SET, SFPQ, SGCB, SGPL1, SGSM2, SH3BP5, SH3GL2, SKI, SKIL, SLC17A7, SLC1A6, SLC22A3, SLC25A14, SLC25A16, SLC32A1, SLC35F3, SLC38A2, SLC44A1, SLC7A2, SLC9A6, SLF2, SMAD1, SMAD5, SMC3, SNCA, SND1, SNRPB2, SNRPN, SOCS7, SORBS1, SORL1, SP4, SPAG7, SPAG9, SPATS2L, SPCS1, SPG21, SPG7, SPTAN1, SRR, SRRT, SRSF11, SRSF2, SRSF4, STAG2, STAT2, STK35, SUPT7L, SUSD4, SYS1, SYTL2, TAF15, TAF1D, TAF9B, TAFA1, TBC1D7, TBK1, TCF4, TET2, TGFBR3, TGS1, THRA, THRAP3, TM2D3, TMEM106C, TMEM205, TNFRSF13C, TNPO1, TNPO2, TOB1, TPI1, TPM1, TRAPPC12, TRAPPC5, TRIM44, TRIM46, TRIM9, TRMT5, TRPS1, TSR2, TTC1, TTC27, TUBA1C, TUBB, TUBB3, U2AF1, U2AF2, UBE2I, UBE2Z, UBE3A, UBFD1, UHRF1, UNG, UQCRB, UROS, USF3, UTP4, VAMP7, VPS13C, VPS28, VPS29, VPS45, VPS51, VPS8, WDR1, WNK1, WWC1, YLPM1, YTHDC1, YWHAQ, YWHAZ, YY1, ZBED6, ZBTB47, ZBTB7A, ZC3H11A, ZDHHC21, ZEB2, ZFAND6, ZFR, ZMYM5, ZNF415, ZNF512, ZNF561, ZNF652, ZNF721, ZNF827, ZNF83

Column: pone.0152342.s009.xls-GABk-Symbol
Genes (597): ABAT, ABHD2, ACAA1, ACACB, ACBD5, ACSL6, ACTN2, ACTR1B, ADCY1, ADCYAP1R1, ADI1, ADRB1, ADSL, AFTPH, AGAP3, AGAP4, AHNAK2, AHR, AIMP2, AK3, AKAP13, AKAP8L, AKR1B1, AKT2, ALMS1, AMIGO1, AMPH, ANAPC13, ANAPC16, ANAPC5, ANKDD1A, ANKRD12, ANKRD13A, ANKRD34A, ANKS1B, ANP32B, ANTKMT, AP1M1, AP2A1, AP2A2, AP2S1, AP3D1, APLP2, AQP1, ARHGAP32, ARHGEF18, ARHGEF9, ARNT, ARPC5L, ASH1L, ATP2B2, ATP5F1B, ATP5IF1, ATP5MC1, ATP5MF, ATP6V0B, ATP6V0C, ATP6V1E1, ATP6V1F, ATP8B1, ATP9B, ATRNL1, B2M, BABAM2, BACE1, BAZ1A, BCL6, BCLAF1, BDP1, BEND5, BHLHE41, BLOC1S5, BLVRA, BLVRB, BMS1, BRPF1, BTN2A1, C3orf70, CACNA1C, CADPS, CALCOCO2, CALM1, CAMK2B, CAMKK2, CAP1, CAPN1, CAPNS1, CAPZB, CARD6, CASP6, CBL, CBR4, CCAR1, CCDC85C, CCDC88A, CD200, CDADC1, CDAN1, CDC16, CEBPB, CEP295, CEP41, CEP85L, CETN2, CFAP46, CFAP68, CFDP1, CFLAR, CHCHD6, CHD4, CHD5, CHKA, CHMP2A, CHRNB2, CKAP5, CLEC2L, CLU, CMBL, CNOT3, CNTRL, COA3, COG1, COL4A2, COL6A1, COMMD3, COMMD9, COPZ1, COQ9, CRAMP1, CREBBP, CRIM1, CRLS1, CRYBA2, CSNK1A1, CSPP1, CTNNB1, CUL3, CUTA, CWC27, CWF19L2, CYB561, CYFIP2, DCAF8, DCUN1D1, DEGS1, DENND2A, DEPDC1, DGKG, DGLUCY, DHFR, DHFR2, DIS3L2, DMAC1, DMPK, DNAJC1, DNAJC18, DNAJC5, DNAJC6, DNAJC8, DPP6, DTNA, DTYMK, DUT, EDF1, EEF1B2, EEF1D, EFHD1, EGLN1, EIF2B1, EIF3B, EIF3K, ELK4, ELOB, EMP1, ENSA, ENTPD6, EPC1, EPHA4, EPHB6, EPM2AIP1, EPRS1, ERLEC1, EWSR1, FAM161A, FAM162A, FAR2, FARSB, FDFT1, FGF1, FIG4, FNDC4, FNIP1, FRYL, FZD8, GABBR1, GABBR2, GABRA4, GABRD, GABRG2, GAPDH, GAS2L1, GBP1, GFPT1, GHITM, GLG1, GLMP, GNAQ, GNG3, GOLGA2, GOLGA7, GOLGB1, GOT2, GPHN, GPHRA, GPM6B, GRB10, GRHPR, GRPEL1, GSS, GTF3A, GUCY1A1, H4C3, HAUS2, HBS1L, HDAC7, HIF3A, HIKESHI, HIPK2, HNRNPA3, HNRNPK, HNRNPM, HPCAL4, HSD17B7, HTR2A, IAH1, IDH3A, IDH3B, IFNAR2, IFT43, IGF1R, IMPDH2, ING5, INPP4A, IQGAP1, IRGQ, ITGB8, ITPRIPL2, JARID2, JUND, KAT6B, KATNBL1, KCNE4, KCNIP4, KDM1A, KDM2A, KDM4B, KDM5A, KDM5B, KDM6B, KDSR, KIF1A, KIF5B, KIZ, KLF15, KLF7, KLHL21, KLHL42, KMT2D, L1CAM, LAMC1, LARGE1, LARS1, LATS2, LCOR, LEAP2, LEPROTL1, LGALS8, LIFR, LIMA1, LMO4, LPL, LRATD2, LSM7, LUC7L3, LYRM9, LYST, MACROH2A1, MAF, MAFF, MAGED2, MAML1, MANBAL, MANEAL, MAP1S, MAP2K3, MAP3K20, MCAT, ME3, MED13L, MED14, MED16, MEIOC, METAP1, METTL3, MFHAS1, MGAT4B, MIF, MINK1, MMP12, MOB3C, MORC2, MOSMO, MPP1, MPV17, MRPL37, MRPL47, MRPL9, MSI2, MTHFR, MTREX, MTUS1, MUC1, MYG1, MYH10, MZF1, MZT2B, N4BP1, NADK2, NAP1L1, NAV1, NAV2, NDUFA9, NDUFAF3, NDUFAF7, NDUFS6, NDUFS7, NEDD1, NEO1, NFASC, NFATC2IP, NFE2L2, NFIB, NFIC, NFKBIA, NHP2, NIPBL, NIPSNAP1, NME7, NOTCH3, NPAS3, NQO2, NR4A2, NRGN, NRN1, NSMCE1, NUCKS1, NUDC, NUMBL, OPN3, ORAI3, ORC5, OTUB1, PAFAH1B1, PALD1, PALMD, PARL, PARP12, PCBP2, PCSK5, PDCD6, PDHA1, PDZD11, PEBP1, PFDN5, PFKM, PHB1, PHF6, PI4KA, PICALM, PIDD1, PIGT, PIM3, PIN1, PIP4K2A, PLEKHB2, PLOD1, PMPCA, PNISR, PNKD, PODNL1, POLR2C, POP4, POU3F2, PPEF1, PPFIA3, PPIC, PPME1, PPP1R11, PPP2R2D, PPP6R2, PRELID3A, PRKCA, PRKCE, PRKCZ, PRPS1, PRR11, PRSS3, PRUNE1, PSENEN, PSMB2, PSMB3, PSMC2, PSMD14, PTAR1, PTMA, PTP4A1, PTPN3, PTPRD, PTPRM, QKI, RAB2A, RAB5IF, RABEP1, RABGEF1, RAI1, RAP1GAP, RAPGEF5, RASEF, RASSF4, RB1, REPS1, REV3L, RIMS1, RIMS2, RNPC3, ROMO1, RORA, RPL15, RPL3, RRAGA, RTCB, RTL8C, RTN1, RTN4IP1, RUFY3, S100B, S100PBP, SAE1, SAFB2, SAMM50, SBF2, SCAMP5, SCCPDH, SDR16C5, SEC11A, SEC22C, SEC62, SECISBP2L, SEMA4C, SEMA6A, SEPTIN9, SF3B5, SFPQ, SFSWAP, SGCB, SGPL1, SGSM2, SH3BP5, SH3GL2, SIPA1L2, SKI, SKIL, SLC11A2, SLC17A7, SLC1A6, SLC22A3, SLC25A16, SLC25A29, SLC32A1, SLC34A3, SLC35F3, SLC38A2, SLC44A1, SLC5A3, SLC60A1, SLC7A2, SLC9A6, SMAD1, SMAD5, SMC3, SNCA, SND1, SNRNP48, SNRPB2, SNRPN, SOCS7, SORBS1, SORL1, SP4, SPAG7, SPAG9, SPATS2L, SPCS1, SPG21, SPG7, SPTAN1, SRR, SRRT, SRSF11, SRSF2, SRSF4, SST, STAG2, STAT2, STK35, SUPT7L, SUSD4, SVIP, SYS1, SYTL2, TAF15, TAF9B, TAFA1, TBK1, TCEAL3, TDRD3, TET2, TGFBR3, TGS1, THRA, THRAP3, THY1, TLN2, TMEM106C, TMEM205, TMEM97, TNFAIP3, TNFRSF10D, TNPO1, TNPO2, TPI1, TRAP1, TRAPPC10, TRAPPC12, TRAPPC5, TRIM46, TRIM9, TRMT5, TRPS1, TSPAN5, TSR2, TTC1, TTC27, TUBA1C, U2AF1, U2AF2, UBE2I, UBE2Z, UBE3A, UBFD1, UHRF1, UNG, UQCRB, UQCRC2, UROS, USF3, UTP4, VAMP7, VPS13C, VPS35L, VPS45, VPS51, VPS53, VPS8, VSNL1, WNK1, YME1L1, YTHDC1, YWHAB, YWHAQ, YWHAZ, YY1, ZBED6, ZBTB38, ZC3H11A, ZDHHC21, ZFAND6, ZFR, ZMYM5, ZNF148, ZNF37A, ZNF415, ZNF512, ZNF561, ZNF652, ZNF827, ZNF83

Column: pone.0152342.s006.xls-EC-Unnamed_4
Caption: Most Significant Individual Region Pathway Analysis.The pathways resulting from the EASE annotation up to EASE score < 0.06, for the highlighted parts of the individual region (α,β)-k signatures in S2 Table.(XLS)  Click here for additional data file
Genes (5): EPRS1, POLH, PTPRA, SRPRA, TAF5L

Column: pone.0152342.s006.xls-SFG-Unnamed_4
Genes (6): DCTD, IVD, NMNAT2, PDHA1, PRPS1, PTPRM
